Paper: PMC11609219
Source: Rummagene, which extracts columns of genes from supplementary tables. Genes are given as human symbols even where the study used another organism, and not in the table's order.

Column: fimmu-15-1499929.nxml-Table_2-Target_molecule
Genes (10): SGK1, TET1, FOXO1, PDK4, IRF1, CXCL9, IKBKB, NLRP3, ATF2, MDM2
